Paper: PMC6399402
Gene lists read by software from the paper's tables and supplementary files (Rummagene). Names were converted to human gene symbols, whatever the organism studied; row order is not kept.

Column: fimmu-10-00258.nxml--Gene
Caption: the purpose of reducing the proportion of possible spurious associations. These are shown in **Table 3**  Best gene candidates for SLE association through rare variation in European ancestry populationZEB1PRKAG3COQ10BMAD2L2TMEM69KRTAP9-2SERINC4CCR3CYP26B1TMEM106BPOU3F3TIGD7KLF1PSMB8MAPK15AMACRUBE3ATRIM16LCTSKHYPKC4AWNT10AOR5B12TAGLN3PALMSPACA1POPDC2ALG11SF3B4DUSP7MRGPRX4AQP8PI3FRS3MICBGPBP1L1DOLKCSTAKLHL31GPR26PRDM1COX17SAMSN1ST8SIA2MAS1LTBCBFGRWNK4MGAT5FEZF1ZNF461RAB25APLNRDUS1LASAH2MRPS18BIL18RAPBNIP2HAX1ITFG3ZNF99ZIK1PDZK1KRCC1MAP1LC3CLRP4OR52K2GMLARL4AANKRD39HLA-DRB1PNO1LCE2DANAPC11OR7A17PTGDSCCR1CCDC12REEP4ZNF513SPATA8TAF15POLR2IKCTD5NKX2-5SCARA3EFNA4NRMTMEM55BMPLPTGS2NT5DC1MAFGC5orf28C8orf58SNX5PTERZNF708
Genes (97): ALG11, AMACR, ANAPC11, ANKRD39, APLNR, AQP8, ARL4A, ASAH2, BNIP2, C4A, C8orf58, CCDC12, CCR1, CCR3, COQ10B, COX17, CSTA, CTSK, CYP26B1, DOLK, DUS1L, DUSP7, EFNA4, FAM234A, FEZF1, FGR, FRS3, GML, GPBP1L1, GPR26, HAX1, HLA-DRB1, HYPK, IL18RAP, KCTD5, KLF1, KLHL31, KRCC1, KRTAP9-2, LCE2D, LRP4, MAD2L2, MAFG, MAP1LC3C, MAPK15, MAS1L, MGAT5, MICB, MPL, MRGPRX4, MRPS18B, NKX2-5, NRM, NT5DC1, OR52K2, OR5B12, OR7A17, PALM, PDZK1, PI3, PIP4P1, PNO1, POLR2I, POPDC2, POU3F3, PRDM1, PRKAG3, PSMB8, PTER, PTGDS, PTGS2, RAB25, REEP4, SAMSN1, SCARA3, SERINC4, SF3B4, SNX5, SPACA1, SPATS1, ST8SIA2, TAF15, TAGLN3, TBCB, TIGD7, TMEM106B, TMEM267, TMEM69, UBE3A, WNK4, WNT10A, ZEB1, ZIK1, ZNF461, ZNF513, ZNF708, ZNF99

Column: Table_3.xlsx-diseasesOMIMlist-Supplemental_Table_3_OMIM_diseases_annotations_for_genes_associated_to_SLE_by_rare_variation
Caption: executed, the list of SKAT associated genes was significantly enriched with 119 OMIM diseases (**Supplemental Table 3**)  Click here for additional data file
Genes (66): ALG11, ALOX12B, ALOX5AP, AMACR, ANG, BCL3, BTD, C4A, CARD14, CEL, COG7, COL5A2, CRYBA1, CSTA, CTSK, CYP26B1, DES, DOCK8, EARS2, F2, FANCA, FEZF1, FGF5, FLVCR2, FUT2, GATA4, HAX1, HGD, HLA-DRB1, HOXA1, INS, KIF7, KLF1, LAMA1, LIPA, LRP4, LZTFL1, MCPH1, MMACHC, MPL, MUSK, NDN, NKX2-5, NODAL, PDE6H, PSMB8, RAB18, RB1, RBBP8, RIGI, RSPO1, SF3B4, STAT4, TAF15, TBX4, TNFRSF10B, TNFRSF11A, TSEN2, TSHZ1, TTR, UBE3A, VIL1, WNK4, WNT10A, ZEB1, ZNF513

Column: Table_5.xlsx-98besthists_avipunt_annot_hg19-Unnamed_6
Caption: ANNOVAR annotation of the independent mutations mapped on these 98 genes are shown in **Supplemental Table 5**  Click here for additional data file
Genes (124): ALG11, AMACR, ANAPC11, ANKRD23, ANKRD39, APEX1, APLNR, AQP8, ARL4A, ASAH2, ATP7B, BNIP2, C1QL3, C8orf58, CCAR2, CCDC12, CCR1, CCR3, COQ10B, COX17, CSTA, CTSK, CYP11B1, CYP11B2, CYP26B1, DNAAF10, DOLK, DUS1L, DUSP7, EFNA4, FAM234A, FEZF1, FGR, FRS3, GML, GPBP1L1, GPR26, GPS1, HAX1, HEATR9, HLA-DRB1, IL18RAP, KCTD5, KLF1, KLHL31, KRCC1, KRTAP9-2, LCE2D, LCNL1, MAD2L2, MAFG, MAP1LC3C, MAPK15, MAS1L, MGAT5, MGME1, MICB, MISP, MPL, MRGPRX4, MRPS18B, MTMR11, NKX2-5, NRM, NT5DC1, NUP188, OR52K2, OR5B12, OR7A17, OVOL3, PALM, PDLIM2, PI3, PIP4P1, PNO1, POLR2I, POPDC2, POU3F3, PPM1G, PPP1R10, PPP1R18, PRDM1, PRICKLE4, PRKAG3, PSMB8, PTER, PTGDS, PTGS2, RAB25, REEP4, RGS11, SAMSN1, SCARA3, SF3B4, SLC45A2, SNX17, SNX5, SPACA1, SPATS1, ST8SIA2, TAF15, TAGLN3, TAP1, TAP2, TBCB, TIGD7, TMEM106B, TMEM163, TMEM267, TMEM69, TOMM6, TSPYL4, UBE3A, UTP14C, WHR1, WNK4, WNT10A, ZEB1, ZIK1, ZNF416, ZNF461, ZNF708, ZNF75A, ZNF99
